Paper: PMC8152669
Gene lists read by software from the paper's tables and supplementary files (Rummagene). Names were converted to human gene symbols, whatever the organism studied; row order is not kept.

Column: Table_1.DOC-0-Genes
Caption: relative quantification was calculated by the 2−ΔΔCt method. The primers used are presented in **Supplementary Table 1**  Click here for additional data file
Genes (8): CCN1 CCN2 CDX2 PHGDH PSAT1 PSPH USP7 YAP1

Column: Table_3.XLSX-Sheet1-Supplementary_table_3_Significantly_different_genes_in_SW620-S_compared_to_SW620
Caption: and 687 were downregulated [fold change (FC) > 2, FDR < 0.05, Student’s t-test] (**Supplementary Table 3**)  Click here for additional data file
Genes (851): A1CF ABHD1 ABRACL ACBD7 ACER2 ACOT11 ACOX2 ACRBP ACSL5 ACTL8 ADA ADAMTS18 ADAMTSL2 ADAMTSL5 ADGRL2 ADM ADM2 ADRA2C AFAP1L2 AGBL2 AGMO AGTPBP1 AHNAK AKAP12 AKR1C1 AKR1C3 ALDH1A2 ALDH1L2 ALDOC ALOXE3 ALPP AMOT ANG ANGPT2 ANGPTL4 ANK3 ANKRD37 ANKRD6 ANKS4B ANTXR2 AOC2 AOC3 AP3B2 APCDD1 APLF APOBEC3B APOBEC3D APOC2 APOE APOL6 AQP3 AQP7 ARHGAP11B ARHGAP33 ARHGEF4 ARID5B ASB4 ASIC4 ASNS ASPNAT ASPRV1 ASS1 ATF3 ATF4 ATF5 ATG9B ATL1 ATP10A ATP1A3 ATP2B4 ATP8B1 ATP8B3 BAAT BACE1 BAIAP3 BBC3 BCAM BCL2 BCL2L15 BCL3 BCL6 BEAN1 BEST1 BEX2 BHLHE40 BHLHE41 BICC1 BMP5 BNIP3L BRAT1 BRWD3 BSN BTC BTG2 BTN2A2 C10orf95 C16orf46 C17orf107 C1orf53 C2orf81 C3 C5 C6orf132 C6orf163 C8orf58 CA11 CA12 CA8 CA9 CAB39 CACNA1F CACNA1S CACNG4 CADM4 CADPS2 CALB1 CALHM3 CAMK4 CAPN6 CARD9 CARHSP1 CASS4 CAV1 CAVIN2 CAVIN4 CBS CCDC110 CCDC149 CCDC198 CCDC24 CCDC30 CCDC33 CCDC74A CCDC74B CCDC81 CCN6 CCNG2 CD163L1 CD22 CD24 CD4 CD55 CD72 CD82 CD8B2 CDC42BPG CDH1 CDH13 CDH17 CDK3 CDK5RAP3 CDKL2 CDRT4 CDS1 CEACAM1 CEBPB CEBPG CERS1 CES1 CFAP20DC CFAP251 CFAP70 CFAP96 CGN CGNL1 CHAC1 CHI3L1 CHRNA1 CHST12 CHST15 CHST3 CKAP4 CLDN15 CLDN3 CLGN CLIC5 CLIP4 CLN8 CMKLR2 CNTN4 COL1A1 COL27A1 COL6A1 COL6A2 COL8A1 COL9A3 COMP COXFA4L2 CP CPAMD8 CPE CPLANE2 CPS1 CRABP2 CREB3L3 CRMP1 CSPG4 CSRNP1 CST7 CTC1 CTSH CTSV CUBN CX3CL1 CXCL3 CXCL6 CXCL8 CYP27A1 CYP2B6 CYP4V2 CYTH4 CYTL1 DACH1 DBNDD1 DCAF4L1 DCAF6 DDIT3 DDX60 DEPP1 DEPTOR DET1 DGAT1 DGKB DHRS2 DIABLO DISC1 DKK1 DLL4 DLX6 DMRTA1 DNAAF19 DNAH12 DNAH17 DNAJC28 DNASE1 DOC2B DOCK11 DPEP1 DPYSL3 DRAM1 DRC10 DSEL DUSP19 DYNC1I1 ECM2 EDN1 EEF1A2 EEF1G EGLN3 EGR1 EGR2 EHD2 EHF EIF4E3 ELAPOR2 EMC10 ENO3 ENPP5 EPHA10 EPHB2 EPHB6 ERLN ESPN ETNK2 F10 F5 FAM114A1 FAM13A FAM149A FAM162A FAM171A1 FAM178B FAM3B FAM43A FAM47E-STBD1 FASLG FAXDC2 FBXO2 FCGRT FGA FGD5 FGF11 FGF14 FGFR3 FHL1 FILIP1 FILIP1L FLNC FMC1-LUC7L2 FN1 FNBP1 FOLR1 FOS FOXL1 FOXO1 FOXP2 FRMD4B FRRS1 FSD1 FSTL3 FUT1 FXYD6 G0S2 GABRE GADD45B GALNT10 GASK1B GBP1 GBP2 GBP3 GCNA GDA GDF15 GFRA3 GGACT GIPR GLI3 GLIS2 GLUL GLYCTK GMFG GMPR GNAL GOLGA6L7 GPAT2 GPER1 GPLD1 GPR146 GPR183 GRAMD1C GRAP2 GRB10 GRHL1 GRIN2B GRK4 GSDME GSN GULP1 GXYLT2 H1-2 H2AC18 H2AC19 H2AC8 H2BC11 H2BC15 H2BC9 H3C6 H4C8 HACD2 HAS2 HDAC11 HES6 HEY2 HKDC1 HLA-B HMOX1 HOXC4 HOXC6 HS3ST3A1 HS3ST3B1 HS3ST5 HSD17B2 HSD17B6 HTRA1 ICA1 ICA1L IDH2 IER2 IFI6 IFIT1 IGDCC4 IGF2 IGFBP1 IGFBP3 IGFN1 IGSF3 IGSF9 IL10RB IL15RA IL1R2 IL20RB IL23A IL32 IL40 IL7R INHBE IQCH IQSEC1 IQSEC2 IRF6 IRX2 ISM1 ISYNA1 ITGA1 ITPR2 ITPRID2 JCAD JDP2 KALRN KCNH2 KCNIP4 KCNJ14 KCNQ4 KCNQ5 KCNS3 KCTD7 KDM3A KIF21B KIF26A KIF7 KIZ KLF15 KLF2 KLHL21 KLHL29 KLHL5 KLK3 KLRC4-KLRK1 KREMEN1 KRT16 KRT20 KRT23 KRT40 KRT5 KRT81 KRT83 KRT86 L3MBTL3 L3MBTL4 LAMP3 LASP1NB LBH LBHD1 LCK LCN2 LCTL LDHA LDLRAD1 LEMD1 LGALS8 LIF LIPC LIX1 LMLN LMO4 LOXL2 LPXN LRATD2 LRP4 LRRC20 LRRC66 LRRIQ1 LSAMP LSP1 LUM LURAP1L LY6G6F-LY6G6D LYNX1 MAB21L3 MAGEB2 MAGEB6 MAMDC4 MAOA MAP1B MAP3K8 MAPK8IP1 MAT1A MDK MEIS3 MERTK METRNL METTL27 MFAP3 MID2 MILR1 MISP3 MLLT3 MME MMP19 MMP24OS MMP7 MNMIP1 MOCOS MPP7 MRAS MT-ND6 MTMR11 MTSS1 MTUS1 MUC1 MUC6 MYB MYH14 MYH4 MYH7B MYH8 MYL5 MYL9 MYLK MYO15A MYO7A MYOM3 NCF2 NCKAP5 NCOR2 NDRG1 NDRG2 NDRG4 NEDD9 NEK10 NEURL1B NFE2 NFKBIE NIBAN1 NKAIN1 NLGN2 NLRC5 NLRP11 NMB NMI NNMT NOS3 NOSTRIN NPIPB5 NPL NPTXR NR1H2 NR2F1 NR4A1 NRCAM NRG4 NRN1 NRP1 NT5DC2 NT5DC4 NT5M NUDT16 NUPR1 NXPH3 NXPH4 OAF ODAD2 ODAD3 OLFM1 OLFML2A OPN3 OPRD1 OR2A7 OSBPL6 P3H2 P3H3 P4HA1 PALM2AKAP2 PAM PAPPA2 PAQR5 PAQR8 PARD3B PCCA PCDH19 PCDH9 PCDHGB2 PCK1 PCOLCE2 PCP4 PCSK1N PCSK5 PDE8B PDK1 PDK3 PDZK1 PEAK1 PECAM1 PELI2 PELP1 PFKFB4 PGC PGK1 PHETA2 PHGDH PHYHIPL PIAS3 PIK3AP1 PIK3R3 PILRB PITX2 PLA1A PLA2G4F PLAC8L1 PLAT PLAUR PLCB2 PLCG2 PLEKHB1 PLEKHG2 PLEKHG4 PLEKHO1 PLIN4 PLOD2 PMP22 PODNL1 PODXL2 POLR1G POPDC3 PPFIA4 PPP1R14C PPP1R1B PPP1R1C PPP1R3B PRAF2 PRAP1 PRICKLE2 PROC PRODH2 PRPH PRR36 PRRX1 PRSS1 PSAT1 PSD2 PSMB8 PSPH PTGER4 PTGES PTPRS PTPRU PTPRZ1 QPRT QRICH2 RAB39B RAB3IL1 RAB42 RAD50 RALGPS2 RARB RARRES2 RASGEF1A RASGRF2 RASIP1 RASL11B RBBP8NL RBMS2 RCN3 RCSD1 REEP2 RGL1 RGMA RGS16 RGS9 RHOB RHOV RIMKLA RIMS2 RNASE4 RNF125 RNF187 RNF31 ROBO2 RORC RPA4 RPL17 RRAGD RRAS RSRP1 RYR2 S100A1 S100A3 S100P S1PR5 SARDH SAT1 SBK1 SCARA3 SCEL SCG2 SCG3 SCHIP1 SCN3A SCNN1A SDSL SEC14L5 SELPLG SERPINB9 SERPINE1 SERPINE2 SERPINI1 SESN2 SESN3 SETD7 SFRP5 SGK2 SH3RF3 SIT1 SKAP1 SLC16A13 SLC16A9 SLC1A4 SLC25A35 SLC25A42 SLC2A12 SLC2A3 SLC35D3 SLC38A3 SLC38A4 SLC39A5 SLC3A2 SLC43A1 SLC44A3 SLC4A11 SLC4A8 SLC6A9 SLC7A1 SLC7A11 SLC7A5 SLC7A8 SLFN5 SLPI SMARCA1 SMIM24 SMIM5 SMKR1 SMOC2 SOBP SOWAHA SOX5 SOX7 SPACA6 SPAG4 SPATA12 SPEG SPX SQOR SQSTM1 SRGAP3 SRPX2 SSC4D ST18 ST20-MTHFS ST6GALNAC5 STARD9 STEAP1 STEAP2 STIMATE-MUSTN1 STOML1 STON2 STRA6 STX1B SYCE1L SYNGR1 SYT17 SYTL3 TADA2B TBX2 TBXAS1 TBXT TCEAL3 TCEANC2 TCHH TDRD6 TEF TENM2 TENT5C TESMIN TFF1 TFPI THAP8 THBS1 THSD1 TIGD2 TIPE1 TJP3 TLN2 TLR3 TMC8 TMEM150C TMEM154 TMEM170A TMEM177 TMEM255B TMEM74B TMOD2 TMPRSS5 TMT1A TNC TNFRSF19 TNFSF10 TNS1 TNS2 TNS3 TP53INP1 TP53INP2 TPH1 TPPP3 TREML2 TRIB1 TRIB3 TRPV4 TRPV6 TSC22D3 TSHZ2 TSPAN5 TSPAN8 TTC28 TTC29 TTC39C TTLL7 TUBB2B TWSG1 TXNIP UBASH3B UBE2L6 UCP2 ULBP1 UNC13A UNC5B UTP14C UTRN VAV1 VEGFA VILL VSIG1 VSIR VWA2 VWA5B2 WIPI1 WNT11 WNT4 WT1 WWC3 XPOT YIPF6 YPEL2 ZBTB20 ZBTB7C ZDHHC11B ZDHHC22 ZDHHC8 ZIC2 ZIC5 ZNF20 ZNF227 ZNF469 ZNF488 ZNF501 ZNF502 ZNF529 ZNF566 ZNF572 ZNF648 ZNF682 ZNF69
